Paper: PMC12346553
Source: Rummagene, which extracts columns of genes from supplementary tables. Genes are given as human symbols even where the study used another organism, and not in the table's order.

Column: ijms-26-07237.nxml-Table_4-Marker
Genes (6): DLX5, COL1A1, SOX9, ATF4, RUNX2, IBSP

Column: ijms-26-07237.nxml-Table_5-Gene
Genes (8): ANAPC1, CCDC170, SPTBN1, MIMS1, EPDR1, PPP6R3, LRP5, USF3
